Paper: PMC8448595
Source: Rummagene, which extracts columns of genes from supplementary tables. Genes are given as human symbols even where the study used another organism, and not in the table's order.

Column: JIR2021-6439975.nxml--Gene_symbol
Caption: 1. Nine genes were identified as being significantly associated with OS (P < 0.1) (**Table 2**)  The univariate Cox analysis of TNF family genes in the TCGA cohortCD27CD40CD40LGCD70EDAEDA2REDARFASFASLGLTALTBLTBRNGFRRELTTNFTNFRSF10ATNFRSF10BTNFRSF10CTNFRSF10DTNFRSF11ATNFRSF11BTNFRSF12ATNFRSF13BTNFRSF13CTNFRSF14TNFRSF17TNFRSF18TNFRSF19TNFRSF1ATNFRSF1BTNFRSF21TNFRSF25TNFRSF4TNFRSF6BTNFRSF8TNFRSF9TNFSF10TNFSF11TNFSF12TNFSF13TNFSF13BTNFSF14TNFSF15TNFSF18TNFSF4TNFSF8TNFSF9
Genes (47): CD27, CD40, CD40LG, CD70, EDA, EDA2R, EDAR, FAS, FASLG, LTA, LTB, LTBR, NGFR, RELT, TNF, TNFRSF10A, TNFRSF10B, TNFRSF10C, TNFRSF10D, TNFRSF11A, TNFRSF11B, TNFRSF12A, TNFRSF13B, TNFRSF13C, TNFRSF14, TNFRSF17, TNFRSF18, TNFRSF19, TNFRSF1A, TNFRSF1B, TNFRSF21, TNFRSF25, TNFRSF4, TNFRSF6B, TNFRSF8, TNFRSF9, TNFSF10, TNFSF11, TNFSF12, TNFSF13, TNFSF13B, TNFSF14, TNFSF15, TNFSF18, TNFSF4, TNFSF8, TNFSF9
